Source: Rummagene, which extracts columns of genes from supplementary tables. Genes are given as human symbols even where the study used another organism, and not in the table's order.

Genes (12): DDR2, FBXO22, FZD8, GDF15, IFITM3, MAZ, PSCA, RBM3, SIRT5, TBX2, TNFSF11, TSPAN18
Column: or-53-04-08879.nxml-Table_I-Coding_genes

Paper: PMC11865881
